Paper: PMC7040507
Source: Rummagene, which extracts columns of genes from supplementary tables. Genes are given as human symbols even where the study used another organism, and not in the table's order.

Column: CSCRT-14-618.nxml--Unnamed_2
Caption: **1**  Application of BMP and BMP antagonists in spinal fusion and bone healingBMP2BMP7NOGBMP2, BMP4, BMP5, BMP6, BMP7, GDF5, GDF6, NOGCytokineBMP9BMP2, GREM1, GREM2GREM2BMP4BMP4, NOGBMP2, BMP6, NOG
Genes (6): BMP2, BMP4, BMP7, GDF2, GREM2, NOG
